Paper: PMC3072888
Source: Rummagene, which extracts columns of genes from supplementary tables. Genes are given as human symbols even where the study used another organism, and not in the table's order.

Column: v1.xml-Table_3-UGT
Genes (15): UGT1A1 UGT2B7 UGT1A5 UGT2B15 UGT1A10 UGT1A4 UGT1A9 UGT2B10 UGT1A7 UGT1A6 UGT1A3 UGT2B17 UGT2B11 UGT1A8 UGT2B4
